Paper: PMC11541202
Source: Rummagene, which extracts columns of genes from supplementary tables. Genes are given as human symbols even where the study used another organism, and not in the table's order.

Column: 41586_2024_7955_MOESM3_ESM.xlsx-Table_5-CGC_genes
Genes (739): A1CF, ABI1, ABL1, ABL2, ACKR3, ACSL3, ACSL6, ACTB, ACVR1, ACVR2A, AFDN, AFF1, AFF3, AFF4, AKAP9, AKT1, AKT2, AKT3, ALDH2, ALK, AMER1, ANK1, APC, APOBEC3B, AR, ARAF, ARHGAP26, ARHGAP35, ARHGAP5, ARHGEF10, ARHGEF10L, ARHGEF12, ARID1A, ARID1B, ARID2, ARNT, ASPSCR1, ASXL1, ASXL2, ATF1, ATIC, ATM, ATP1A1, ATP2B3, ATR, ATRX, AXIN1, AXIN2, B2M, BAP1, BARD1, BAX, BAZ1A, BCL10, BCL11A, BCL11B, BCL2, BCL2L12, BCL3, BCL6, BCL7A, BCL9, BCL9L, BCLAF1, BCOR, BCORL1, BCR, BIRC3, BIRC6, BLM, BMP5, BMPR1A, BRAF, BRCA1, BRCA2, BRD3, BRD4, BRIP1, BTG1, BTG2, BTK, BUB1B, C3orf70, CACNA1D, CALR, CAMTA1, CANT1, CARD11, CARS1, CASP3, CASP8, CASP9, CBFA2T3, CBFB, CBL, CBLB, CBLC, CCDC6, CCNB1IP1, CCNC, CCND1, CCND2, CCND3, CCNE1, CCR4, CCR7, CD209, CD274, CD28, CD74, CD79A, CD79B, CDC73, CDH1, CDH10, CDH11, CDH17, CDK12, CDK4, CDK6, CDKN1A, CDKN1B, CDKN2A, CDKN2C, CDX2, CEBPA, CEP43, CEP89, CHCHD7, CHD2, CHD4, CHEK2, CHIC2, CHST11, CIC, CIITA, CLIP1, CLP1, CLTC, CLTCL1, CNBD1, CNBP, CNOT3, CNTNAP2, CNTRL, COL1A1, COL2A1, COL3A1, COX6C, CPEB3, CREB1, CREB3L1, CREB3L2, CREBBP, CRLF2, CRNKL1, CRTC1, CRTC3, CSF1R, CSF3R, CSMD3, CTCF, CTNNA2, CTNNB1, CTNND1, CTNND2, CUL1, CUL3, CUX1, CXCR4, CYLD, CYP2C8, CYSLTR2, DAXX, DCAF12L2, DCC, DCTN1, DDB2, DDIT3, DDR2, DDX10, DDX3X, DDX5, DDX6, DEK, DGCR8, DICER1, DNAJB1, DNM2, DNMT3A, DROSHA, EBF1, ECT2L, EED, EGFR, EIF1AX, EIF3E, EIF4A2, ELF3, ELF4, ELK4, ELL, ELN, EML4, EP300, EPAS1, EPHA3, EPHA7, EPS15, ERBB2, ERBB3, ERBB4, ERC1, ERCC2, ERCC3, ERCC4, ERCC5, ERG, ESR1, ETNK1, ETV1, ETV4, ETV5, ETV6, EWSR1, EXT1, EXT2, EZH2, EZR, FAM131B, FAM135B, FAM47C, FANCA, FANCC, FANCD2, FANCE, FANCF, FANCG, FAS, FBLN2, FBXO11, FBXW7, FCGR2B, FCRL4, FEN1, FES, FEV, FGFR1, FGFR2, FGFR3, FGFR4, FH, FHIT, FIP1L1, FKBP9, FLCN, FLI1, FLNA, FLT3, FLT4, FNBP1, FOXA1, FOXL2, FOXO1, FOXO3, FOXO4, FOXP1, FOXR1, FSTL3, FUBP1, FUS, GAS7, GATA1, GATA2, GATA3, GLI1, GMPS, GNA11, GNA13, GNAQ, GNAS, GOLGA5, GOPC, GPC3, GPC5, GPHN, GRIN2A, GRM3, H3-3A, H3-3B, H3C2, H4C9, HERPUD1, HES1, HEY1, HIF1A, HIP1, HLA-A, HLF, HMGA1, HMGA2, HNF1A, HNRNPA2B1, HOOK3, HOXA11, HOXA13, HOXA9, HOXC11, HOXC13, HOXD11, HOXD13, HRAS, HSP90AA1, HSP90AB1, ID3, IDH1, IDH2, IGF2BP2, IGH, IGK, IGL, IKBKB, IKZF1, IKZF3, IL2, IL21R, IL6ST, IL7R, IRF4, IRS4, ISX, ITGAV, ITK, JAK1, JAK2, JAK3, JAZF1, JUN, KANSL1, KAT6A, KAT6B, KAT7, KCNJ5, KDM5A, KDM5C, KDM6A, KDR, KDSR, KEAP1, KIAA1549, KIF5B, KIT, KLF4, KLF5, KLF6, KLK2, KMT2A, KMT2C, KMT2D, KNL1, KNSTRN, KRAS, KTN1, LARP4B, LASP1, LATS1, LATS2, LCK, LCP1, LEF1, LEPROTL1, LHFPL6, LIFR, LMNA, LMO1, LMO2, LPP, LRIG3, LSM14A, LYL1, LYN, LZTR1, MACC1, MAF, MAFB, MALT1, MAML2, MAP2K1, MAP2K2, MAP2K4, MAP3K1, MAP3K13, MAPK1, MAX, MB21D2, MBD1, MDM2, MDM4, MECOM, MED12, MEN1, MET, METTL3, MGMT, MITF, MLF1, MLH1, MLLT1, MLLT10, MLLT11, MLLT3, MLLT6, MN1, MNX1, MPL, MRTFA, MSH2, MSH6, MSI2, MSN, MTCP1, MTOR, MUC1, MUC4, MUTYH, MYB, MYC, MYCL, MYCN, MYD88, MYH11, MYH9, MYO5A, MYOD1, N4BP2, NAB2, NACA, NBEA, NBN, NCKIPSD, NCOA1, NCOA2, NCOA4, NCOR1, NCOR2, NDRG1, NF1, NF2, NFATC2, NFE2L2, NFIB, NFKB2, NFKBIE, NIN, NKX2-1, NONO, NOTCH1, NOTCH2, NPM1, NR4A3, NRAS, NRG1, NSD1, NSD2, NSD3, NT5C2, NTHL1, NTRK1, NTRK3, NUMA1, NUP214, NUP93, NUP98, NUTM1, NUTM2B, NUTM2D, OLIG2, OMD, P2RY8, PABPC1, PAFAH1B2, PALB2, PARD3, PATZ1, PAX3, PAX5, PAX7, PAX8, PBRM1, PBX1, PCBP1, PCM1, PDCD1LG2, PDGFB, PDGFRA, PDGFRB, PER1, PHF6, PHOX2B, PICALM, PIERCE2, PIK3CA, PIK3CB, PIK3R1, PIM1, PLAG1, PLCG1, PML, PMS1, PMS2, POLD1, POLE, POLG, POLQ, POT1, POU2AF1, POU5F1, PPARG, PPFIBP1, PPM1D, PPP2R1A, PPP6C, PRCC, PRDM1, PRDM16, PRDM2, PREX2, PRF1, PRKACA, PRKAR1A, PRKCB, PRPF40B, PRRX1, PSIP1, PTCH1, PTEN, PTK6, PTPN11, PTPN13, PTPN6, PTPRB, PTPRC, PTPRD, PTPRK, PTPRT, PWWP2A, QKI, RABEP1, RAC1, RAD17, RAD21, RAD51B, RAF1, RALGDS, RANBP2, RAP1GDS1, RARA, RB1, RBM10, RBM15, RECQL4, REL, RET, RFWD3, RGPD3, RGS7, RHOA, RHOB, RHOH, RMI2, RNF43, ROBO2, ROS1, RPL10, RPL22, RPL5, RPN1, RSPO2, RSPO3, RUNX1, RUNX1T1, RXRA, S100A7, SALL4, SBDS, SDC4, SDHA, SDHAF2, SDHB, SDHC, SDHD, SEPTIN5, SEPTIN6, SEPTIN9, SET, SETBP1, SETD1B, SETD2, SETDB1, SF1, SF3B1, SFPQ, SFRP4, SGK1, SH2B3, SH3GL1, SHTN1, SIRPA, SIX1, SIX2, SKI, SLC34A2, SLC45A3, SMAD2, SMAD3, SMAD4, SMARCA4, SMARCB1, SMARCD1, SMARCE1, SMC1A, SMO, SND1, SNX29, SOCS1, SOX2, SOX21, SPECC1, SPEN, SPN, SPOP, SPTAN1, SRC, SRGAP3, SRSF2, SRSF3, SS18, SS18L1, SSH3, SSX1, SSX2, SSX4, STAG1, STAG2, STAT3, STAT5B, STAT6, STIL, STK11, STRN, SUFU, SUZ12, SYK, TAF11, TAF15, TAL1, TAL2, TBL1XR1, TBX3, TCEA1, TCF12, TCF3, TCF7L2, TCL1A, TEC, TENT5C, TERT, TET1, TET2, TFE3, TFEB, TFG, TFPT, TFRC, TGFBR2, THRAP3, TLX1, TLX3, TMCO4, TMEM127, TMPRSS2, TMSB4X, TNC, TNFAIP3, TNFRSF14, TNFRSF17, TOP1, TP53, TP63, TPM3, TPM4, TPR, TRA, TRAF7, TRB, TRD, TRIM24, TRIM27, TRIM33, TRIP11, TRRAP, TSC1, TSC2, TSHR, U2AF1, UBR5, USP28, USP44, USP6, USP8, USP9X, VAV1, VHL, VTI1A, WAS, WDCP, WIF1, WNK2, WRN, WT1, WWTR1, XPA, XPC, XPO1, YWHAE, ZBTB16, ZBTB7B, ZCCHC8, ZEB1, ZFP36L1, ZMYM2, ZMYM3, ZNF331, ZNF384, ZNF429, ZNF479, ZNF521, ZNRF3, ZRSR2

Column: 41586_2024_7955_MOESM3_ESM.xlsx-Table_5-chromatin_genes
Genes (248): ACTB, ACTL6A, ACTL6B, AEBP2, ARID1A, ARID1B, ARID2, ARID4A, ARID4B, ARID5B, ASH1L, ASH2L, ASXL1, ASXL2, ATF2, ATF7IP, ATXN7, ATXN7L3, BPTF, BRD1, BRD8, BRMS1, BRPF1, BRPF3, BRWD1, CARM1, CCND1, CDK4, CHD3, CHD4, CHD6, CLOCK, COPRS, CREBBP, DMAP1, DNMT3A, DOT1L, DPY30, DR1, EED, EHMT1, EHMT2, ELP1, ELP2, ELP3, ELP4, ELP5, ELP6, ENY2, EP300, EP400, EPC1, EZH2, GATAD2A, GATAD2B, GPS2, H2AB1, H2AC1, H2AC11, H2AC12, H2AC14, H2AC18, H2AC20, H2AC21, H2AC25, H2AC4, H2AC6, H2AC7, H2AJ, H2AX, H2AZ2, H2BC1, H2BC11, H2BC12, H2BC13, H2BC14, H2BC15, H2BC17, H2BC18, H2BC21, H2BC26, H2BC3, H2BC4, H2BC5, H2BC9, H3C1, H3C15, H4C1, HAT1, HCFC1, HDAC1, HDAC10, HDAC2, HDAC3, HDAC8, HMG20B, ING1, ING2, ING3, ING4, ING5, JADE1, JADE2, JADE3, JAK2, JMJD6, KANSL1, KANSL2, KANSL3, KAT14, KAT2A, KAT2B, KAT5, KAT6A, KAT6B, KAT7, KAT8, KDM1A, KDM1B, KDM2A, KDM2B, KDM3A, KDM3B, KDM4A, KDM4B, KDM4C, KDM4D, KDM5A, KDM5B, KDM5C, KDM5D, KDM6A, KDM6B, KDM7A, KMT2A, KMT2B, KMT2C, KMT2D, KMT5A, KMT5B, KMT5C, MBD3, MBIP, MCRS1, MEAF6, MECOM, MORF4L1, MORF4L2, MRGBP, MSL1, MSL2, MSL3, MTA1, MTA2, MTA3, NCOA1, NCOA2, NCOR1, NCOR2, NFKB1, NFKB2, NSD1, NSD2, NSD3, OGT, PADI1, PADI2, PADI3, PADI4, PADI6, PAX3, PBRM1, PHF13, PHF2, PHF20, PHF21A, PHF23, PHF8, PRDM16, PRDM9, PRMT1, PRMT3, PRMT5, PRMT6, PRMT7, RAG2, RBBP4, RBBP5, RBBP7, RCOR1, RELA, REST, RIOX2, RPS2, RUVBL1, RUVBL2, SAP130, SAP18, SAP30, SAP30L, SETD1A, SETD1B, SETD2, SETD3, SETD6, SETD7, SETDB1, SETDB2, SGF29, SMARCA2, SMARCA4, SMARCB1, SMARCC1, SMARCC2, SMARCD1, SMARCD2, SMARCD3, SMARCE1, SMYD2, SMYD3, SUDS3, SUPT20H, SUPT3H, SUPT7L, SUV39H1, SUV39H2, SUZ12, TADA1, TADA2A, TADA2B, TADA3, TAF10, TAF12, TAF3, TAF5L, TAF6L, TAF9, TBL1X, TBL1XR1, TRRAP, USP22, UTY, VPS72, WDR5, WDR77, YEATS2, YEATS4, ZZZ3

Column: 41586_2024_7955_MOESM3_ESM.xlsx-Table_6-Unnamed_2
Genes (13): ARID1A, ARID2, CSMD3, ELF3, KDM6A, KMT2A, KMT2D, MUC16, NIN, PIK3CA, RB1, TP53, TPR

Column: 41586_2024_7955_MOESM5_ESM.xlsx-Figure_1f-Gene_Name
Genes (11): ARID1A, CDKN1A, ELF3, HRAS, KDM6A, KMT2D, PIK3CA, RB1, TP53, TSC1, XPO6

Column: 41586_2024_7955_MOESM11_ESM.xlsx-Figure_3e-SYMBOL
Genes (449): A1CF, ABL1, ABL2, ACTB, ACVR2A, AFDN, AFF1, AFF3, AFF4, AKAP9, AKT2, AKT3, ALDH2, ALK, AMER1, ANK1, APC, AR, ARHGAP35, ARHGEF12, ARID1A, ARID1B, ARID2, ARNT, ASPSCR1, ASXL1, ASXL2, ATM, ATP2B3, ATR, ATRX, BAP1, BAZ1A, BCL11A, BCL11B, BCL3, BCL6, BCL7A, BCL9, BCLAF1, BCOR, BCORL1, BIRC6, BLM, BMP5, BRAF, BRCA1, BRCA2, BRD3, BRD4, BRIP1, BTG2, BTK, C3orf70, CACNA1D, CALR, CAMTA1, CANT1, CARD11, CASP3, CASP8, CBFA2T3, CBLB, CBLC, CCDC6, CCND2, CCND3, CD209, CD274, CDH1, CDH10, CDH11, CDK12, CDKN1A, CDX2, CEP43, CEP89, CHD2, CHD4, CHEK2, CHST11, CIC, CIITA, CLIP1, CLP1, CLTC, CLTCL1, CNBD1, CNOT3, CNTNAP2, COL1A1, COL2A1, COL3A1, CPEB3, CREB1, CREBBP, CRLF2, CRNKL1, CRTC1, CRTC3, CSMD3, CTCF, CTNNA2, CTNNB1, CTNND2, CUL1, CUL3, CUX1, CXCR4, CYSLTR2, DCAF12L2, DCC, DDR2, DDX10, DDX3X, DDX5, DEK, DICER1, DNAJB1, DNM2, DROSHA, ECT2L, EIF3E, ELF3, ELF4, ELK4, ELL, ELN, EP300, EPHA3, EPHA7, EPS15, ERBB2, ERBB3, ERBB4, ERC1, ERCC2, ERCC3, ERCC4, ERCC5, ETV1, ETV6, EWSR1, EXT1, EXT2, EZR, FAM131B, FAM135B, FAM47C, FANCA, FANCC, FANCD2, FANCE, FAS, FBLN2, FBXW7, FCGR2B, FCRL4, FEN1, FGFR1, FGFR3, FH, FLCN, FLI1, FLNA, FLT3, FLT4, FNBP1, FOXO4, FOXP1, FOXR1, FSTL3, FUBP1, GAS7, GATA2, GATA3, GMPS, GNA11, GNA13, GNAQ, GNAS, GPC5, GRIN2A, GRM3, H3C2, H4C9, HERPUD1, HES1, HIF1A, HIP1, HLA-A, HLF, HMGA1, HNF1A, HOOK3, HOXA13, HSP90AA1, HSP90AB1, IDH1, IL21R, IL7R, IRF4, ISX, ITGAV, ITK, JAK1, JAK2, JAK3, JUN, KANSL1, KAT6A, KAT6B, KAT7, KDM5A, KDM6A, KDR, KIAA1549, KIF5B, KIT, KLF4, KLK2, KMT2A, KMT2C, KMT2D, KNL1, KNSTRN, KTN1, LARP4B, LATS1, LATS2, LCK, LEF1, LHFPL6, LIFR, LRIG3, LYL1, LYN, LZTR1, MACC1, MAF, MAFB, MAML2, MAP2K4, MAP3K1, MAP3K13, MAPK1, MBD1, MECOM, MED12, MET, MGMT, MLLT1, MLLT3, MLLT6, MN1, MPL, MSH6, MTOR, MUC4, MYB, MYC, MYH11, MYH9, MYO5A, N4BP2, NACA, NBEA, NBN, NCOA1, NCOA2, NCOR1, NCOR2, NDRG1, NF1, NF2, NFATC2, NFE2L2, NFKB2, NIN, NKX2-1, NONO, NOTCH1, NOTCH2, NPM1, NR4A3, NRAS, NRG1, NSD1, NSD2, NSD3, NT5C2, NTRK1, NUMA1, NUP214, NUP98, NUTM1, OLIG2, OMD, P2RY8, PABPC1, PALB2, PARD3, PAX5, PBRM1, PCM1, PDGFRA, PHF6, PHOX2B, PICALM, PIK3CA, PIK3CB, PIK3R1, PIM1, PLAG1, PML, POLD1, POLE, POLG, POLQ, POU2AF1, PPARG, PPFIBP1, PPP2R1A, PPP6C, PRDM16, PRDM2, PREX2, PRKACA, PSIP1, PTCH1, PTEN, PTPN13, PTPRB, PTPRD, PTPRK, PTPRT, RAC1, RAD21, RAF1, RAP1GDS1, RARA, RB1, RBM10, RBM15, RECQL4, REL, RET, RGS7, RHOA, RHOB, RNF43, ROBO2, RPL10, RPL5, RPN1, RSPO2, RUNX1, RUNX1T1, RXRA, S100A7, SALL4, SDC4, SDHA, SET, SETBP1, SETD1B, SETD2, SF1, SFPQ, SGK1, SH2B3, SHTN1, SKI, SLC34A2, SLC45A3, SMAD2, SMAD4, SMARCA4, SMARCE1, SMC1A, SNX29, SOCS1, SOX2, SPECC1, SPEN, SPOP, SPTAN1, SRSF2, SRSF3, SS18, SS18L1, STAG1, STAG2, STAT3, STAT5B, STIL, STK11, STRN, SUFU, TAF15, TAL1, TBL1XR1, TCF3, TCF7L2, TERT, TET1, TET2, TFE3, THRAP3, TMCO4, TMPRSS2, TMSB4X, TNC, TNFAIP3, TNFRSF17, TOP1, TP53, TP63, TPM3, TPM4, TPR, TRAF7, TRIM27, TRIP11, TRRAP, TSC1, TSC2, TSHR, UBR5, USP28, USP8, VAV1, WAS, WDCP, WNK2, WRN, WT1, WWTR1, XPC, XPO1, ZEB1, ZFP36L1, ZMYM2, ZMYM3, ZNF331, ZNF384, ZNF429, ZNF521, ZNRF3

Column: 41586_2024_7955_MOESM11_ESM.xlsx-Figure_3h-symbol
Genes (543): A1CF, ABCC6, ABL1, ABL2, ACTB, ACTL6A, ACVR2A, AFDN, AFF1, AFF3, AKAP9, AKT3, ALDH2, ALK, AMER1, ANAPC2, ANK1, ANO4, APBB1, APC, AR, ARHGEF12, ARID1A, ARID1B, ARID2, ARID4A, ARID5B, ARNT, ASH1L, ASXL1, ASXL2, ATM, ATP2B3, ATR, ATRX, BAP1, BAZ1A, BCL11A, BCL11B, BCL7A, BCL9, BCLAF1, BCOR, BCORL1, BIRC6, BLM, BMP5, BPTF, BRCA1, BRCA2, BRD1, BRD3, BRIP1, BTG2, BTK, C2CD4A, C3, C3orf70, CACNA1D, CALR, CAMTA1, CANT1, CARD11, CARM1, CASP3, CASP8, CBLB, CCDC6, CCND2, CD274, CDH1, CDH10, CDH11, CDK12, CDKN1A, CDX2, CEP89, CFAP57, CHD2, CHD3, CHD4, CHD6, CHST11, CIC, CIITA, CLEC4D, CLIP1, CLP1, CLTC, CLTCL1, CNBD1, CNOT3, CNTNAP2, COL1A1, COL2A1, COL3A1, COX7A2, CPNE8, CPT2, CREBBP, CRLF2, CRNKL1, CRTC1, CRTC3, CSMD3, CTCF, CTNNA2, CTNNB1, CTNND2, CUL1, CUL3, CUX1, CXCR4, DACH1, DBX1, DCAF12L2, DCC, DCLK2, DDR2, DDX10, DDX3X, DDX5, DEK, DHRS9, DICER1, DMAP1, DNAH6, DNAJA1, DNAJB1, DOT1L, DPY30, DRC11, ECT2L, EHMT1, EIF3E, ELF3, ELF4, ELL, ELN, ELP2, ELP4, EP300, EP400, EPC1, EPHA3, EPHA7, EPS15, ERBB2, ERBB3, ERBB4, ERCC2, ERCC3, ERCC5, ETV1, ETV6, EWSR1, EXT1, FAM131B, FAM135B, FAM47A, FAM47C, FANCA, FANCC, FANCD2, FANCE, FAS, FBLN2, FBXW7, FCGR2B, FEN1, FGFR3, FLG2, FLI1, FLNA, FLT3, FLT4, FNBP1, FOXO4, FOXP1, FOXR1, FSTL3, FUBP1, FUCA2, GAS7, GATA3, GATA6, GATAD2A, GCM2, GMPS, GNA11, GNA13, GNAQ, GNAS, GOLGB1, GPC5, GPR156, GPS2, GRAMD1A, GRIN2A, GRM3, H3C2, HAT1, HCCS, HDAC10, HERPUD1, HES1, HIF1A, HIKESHI, HIP1, HIP1R, HIPK3, HLF, HMG20B, HNF1A, HOOK3, HOXA13, HSP90AA1, HSP90AB1, HSP90B1, ICE1, IDH1, IDNK, IL21R, IL7R, ITGAV, ITK, JADE1, JADE2, JADE3, JAK1, JAK2, JAK3, JPH4, JUN, KANSL1, KANSL3, KAT14, KAT2A, KAT2B, KAT6A, KAT7, KAT8, KDM1A, KDM2B, KDM3A, KDM3B, KDM4A, KDM4B, KDM4C, KDM5A, KDM5B, KDM6A, KDM7A, KDR, KIAA1549, KIAA1958, KIF5B, KIT, KLF4, KLHDC3, KLK7, KMT2A, KMT2B, KMT2C, KMT2D, KMT5A, KMT5B, KMT5C, KNL1, KRT6B, KSR1, KTN1, LAMA4, LARP4B, LATS1, LATS2, LEF1, LHFPL6, LIFR, LIMA1, LRIG3, LYL1, LYVE1, LZTR1, MACC1, MAF, MAFB, MAML2, MAP2K4, MAP3K1, MAP3K13, MAP4K2, MCPH1, MECOM, MED12, MET, MGA, MGMT, MLLT3, MLLT6, MN1, MPL, MSH6, MSL1, MTA1, MTOR, MUC16, MUC4, MYB, MYH1, MYH11, MYH9, MYO5A, MYPOP, N4BP2, NACA, NBEA, NCOA1, NCOA2, NCOR1, NCOR2, NF1, NF2, NFATC2, NFE2L2, NFKB2, NIN, NONO, NOTCH1, NOTCH2, NOTCH3, NPM1, NR4A1, NR4A3, NRAS, NRG1, NRG3, NSD1, NSD2, NSD3, NT5C2, NUMA1, NUP214, NUP98, NUTM1, NYAP1, OCA2, OGT, OLIG2, OMD, OR2W3, OR8B8, P2RY8, PABPC1, PADI6, PALB2, PARD3, PAX5, PBRM1, PCM1, PHF2, PHF20, PHF23, PHOX2B, PICALM, PIK3CA, PIK3CB, PIK3R1, PIM1, PIWIL3, PLAG1, POLD1, POLE, POLG, POLQ, PPARG, PPFIBP1, PPP2R1A, PPP6C, PRDM16, PRDM2, PRDM9, PREX2, PRKACA, PRMT5, PSIP1, PTCH1, PTEN, PTGDS, PTPN13, PTPRB, PTPRD, PTPRK, PTPRT, RAC1, RAD21, RAP1GDS1, RARA, RASGEF1C, RASSF8, RB1, RBBP4, RBBP7, RBM10, RBM15, RECQL4, REST, RET, RHOA, RHOB, RNF43, ROBO2, RPL10, RPL5, RPN1, RRP12, RSPO2, RUNX1, RUNX1T1, RXRA, S100A7, SALL4, SAP130, SAP30L, SART1, SCN10A, SEC13, SEPTIN6, SEPTIN9, SET, SETBP1, SETD1A, SETD1B, SETD2, SETD7, SF1, SFPQ, SGF29, SGK1, SH2B3, SH2D4B, SHTN1, SKI, SLC34A2, SLC41A1, SLC9A4, SLFN14, SMAD2, SMAD4, SMARCA4, SMARCA5, SMARCC1, SMARCD2, SMARCE1, SMC1A, SMYD3, SNTA1, SNX29, SOX2, SPECC1, SPEN, SPOP, SPTAN1, SRSF3, SS18, ST18, STAG1, STAG2, STAT3, STIL, STRN, SUFU, SUV39H2, TADA2A, TADA2B, TADA3, TAF12, TAF5L, TAL1, TBC1D9B, TBL1XR1, TCEAL6, TCF3, TENM3, TERT, TET1, TET2, TFE3, THRAP3, TMPRSS2, TMSB4X, TMTC2, TNC, TNFAIP3, TNFRSF17, TP53, TP53AIP1, TP53BP1, TP63, TPM3, TPM4, TPR, TRAF7, TRIM27, TRIM71, TRIP11, TRIP6, TRRAP, TSC1, TSC2, TUFT1, UBP1, UBR5, UNCX, USP28, USP3, USP8, VAV1, VSX1, WAS, WDCP, WDR88, WNK2, WRN, WT1, WWTR1, XPC, XPO1, XYLT2, YEATS2, YEATS4, ZDHHC12, ZEB1, ZFP36L1, ZIC3, ZMYM2, ZNF384, ZNF429, ZNF521, ZNF626, ZNF730, ZNF804B, ZNRF3

Column: 41586_2024_7955_MOESM13_ESM.xlsx-Sheet1-Unnamed_8
Genes (1452): A2M, AAMDC, ABCA5, ABCA8, ABCA9, ABCC3, ABCC5, ABCG1, ABI1, ABI3BP, ABTB2, ACACA, ACAP2, ACBD5, ACSM1, ACSM5, ACTN4, ADAM10, ADAM23, ADAMTS12, ADAMTS16, ADAMTSL4, ADARB1, ADAT1, ADCY2, ADCY8, ADGRG7, ADIPOQ, ADSL, AFF1, AFF3, AFG1L, AFMID, AGPAT3, AGXT2, AHCY, AHRR, AHSG, AK9, AKR1C2, AKR1C3, AKR1C4, AKR1E2, AKT3, ALCAM, ALDH5A1, ALG8, ALOX5, AMZ2, ANGPTL5, ANKFN1, ANKH, ANKRD13B, ANKRD16, ANKRD27, ANKRD28, ANKRD30B, ANKRD33B, ANKRD40, ANKRD46, ANKRD62, ANKS4B, ANO1, ANO2, ANTXRL, ANXA13, AP1B1, APBB1IP, APMAP, APOH, APPBP2, AQP11, ARAP1, ARHGAP12, ARHGAP17, ARHGAP21, ARHGAP40, ARL5B, ARL5C, ARMC2, ARMC3, ARMH2, ARPP19, ARSG, ARVCF, ASAP1, ASAP2, ASCC2, ASCC3, ASIC2, ASXL1, ASXL3, ATAD2, ATG5, ATG7, ATOSA, ATP13A3, ATP13A4, ATP13A5, ATP23, ATP2A1, ATP2B2, ATP4A, ATP5F1C, ATP5PD, ATP6V1C2, ATPSCKMT, ATXN1, ATXN2L, AXIN2, AZIN1, B3GALT5, B4GALNT2, B4GALNT3, B4GALT5, B4GALT6, BACE2, BAHCC1, BAIAP2, BAMBI, BASP1, BBX, BCAS3, BCL2L1, BCL2L10, BCL6, BCL7C, BDH1, BEND3, BEND6, BICD1, BLMH, BMP5, BMP8B, BORCS5, BPI, BPIFA2, BPIFA3, BPIFB1, BPIFB2, BPIFB3, BPIFB4, BPIFB6, BPTF, BRD9, BRIP1, BRWD1, C10orf67, C16orf54, C17orf67, C17orf75, C17orf78, C19orf85, C20orf144, C20orf203, C22orf31, C2CD2, C3orf70, C3orf85, C5orf22, C6, C6orf62, C7, C8orf88, C9, CA1, CA10, CA13, CA4, CACNA1G, CACNB2, CACNG3, CACNG4, CADM4, CAMK1D, CAND2, CAP2, CAPN12, CAPSL, CARD14, CASC3, CASKIN2, CASP4, CBFA2T2, CBLB, CBR1, CBX5, CCDC127, CCDC152, CCDC178, CCDC3, CCDC39, CCDC47, CCDC50, CCDC54, CCDC57, CCDC7, CCDC91, CCL28, CCM2L, CCND1, CCNY, CCNYL1, CCT2, CD24, CD28, CD2BP2, CD300A, CD300E, CD300LB, CD300LF, CD47, CD79B, CDC123, CDC37L1, CDC42EP4, CDC6, CDH10, CDH12, CDH17, CDH18, CDH6, CDH9, CDK12, CDK19, CDK5RAP1, CDKAL1, CDR2L, CEACAM19, CEACAM20, CEACAM8, CEBPA, CELF2, CELF3, CELF4, CEP112, CEP126, CEP192, CEP295, CEP72, CEP97, CER1, CFAP418, CFAP90, CFDP1, CFP, CHST10, CHST8, CHST9, CIAO1, CIBAR1, CIDEC, CILK1, CLDND1, CLEC19A, CLIC6, CLN3, CLPB, CLTC, CMBL, CMKLR2, CMSS1, CNBD1, CNGA3, CNGB1, CNNM4, CNR2, CNTN5, COL14A1, COL1A1, COL21A1, COL22A1, COL6A2, COL8A1, COLEC10, COLQ, COMMD3, COMMD7, COQ7, COX4I2, COX6C, CPHXL, CPLANE1, CPM, CPN2, CPOX, CPQ, CPSF4L, CPSF6, CPT1A, CRACDL, CRACR2A, CREBL2, CREM, CRYBB1, CRYBG1, CRYBG3, CRYGC, CRYGS, CRYM, CRYZL1, CSF3, CSH1, CSH2, CTF1, CTNNA2, CTNND2, CTRB1, CTSK, CTSS, CTTN, CUBN, CUEDC1, CUL2, CUL7, CX3CR1, CXCL17, CYB561, CYGB, CYP19A1, CYP20A1, CYP2A13, CYP2A7, CYP2B6, CYP2S1, CYRIB, CYTH1, DAB2, DAP, DCAF4L2, DCAF7, DCBLD2, DCD, DCDC2, DCLRE1C, DCTN5, DCUN1D1, DDX42, DDX5, DDX52, DECR1, DEFB115, DEFB116, DEFB118, DEFB119, DEFB121, DEK, DEPTOR, DERL1, DGKG, DHTKD1, DHX35, DHX40, DIP2B, DLG1, DLK2, DLL3, DLX3, DLX4, DMKN, DMXL2, DNAAF11, DNAH17, DNAH3, DNAH5, DNAI7, DNAJC1, DNM1L, DNMT3B, DOCK8, DOK5, DOP1B, DPPA2, DPPA4, DPY19L3, DPY19L4, DRAP1, DRC9, DROSHA, DSC1, DSCAM, DSCC1, DSG1, DST, DTNBP1, DUSP14, DUXB, DYNC2H1, DYNLL2, DYNLT2B, DYRK1A, DZIP3, E2F1, E2F3, EARS2, ECH1, EEF1AKMT4-ECE2, EEF1B2, EEF2K, EFCAB3, EFCAB5, EFCAB8, EFHC1, EFR3A, EGFLAM, EGFR, EIF3K, EIF4EBP1, ELOVL5, EMC3, EMID1, ENKUR, ENPP2, ENTPD3, EPC1, EPCIP, EPHA6, EPN1, EPOP, ERBB2, ERBB4, ERC1, ERG, ERICH5, ERN1, ESRP1, EVPL, EWSR1, EXOC2, EXOC3, EXOC7, EYS, FA2H, FAM107B, FAM135B, FAM168A, FAM171A1, FAM178B, FAM193A, FAM20A, FAM43A, FAM91A1, FANCD2, FAR2, FASTKD3, FBF1, FBH1, FBXL20, FBXL7, FBXO17, FBXO32, FBXO47, FCHSD2, FDXR, FER1L5, FER1L6, FETUB, FGD5, FGF10, FGF12, FGF19, FGF3, FGF4, FGF7, FHOD3, FOXK2, FPR3, FREM1, FRMD4A, FRS2, FYTTD1, FZD5, FZD8, GAB2, GAD2, GALK2, GAPDHS, GAREM1, GDF6, GDI2, GDNF, GDPD1, GEM, GFRAL, GGA2, GH1, GHR, GJD4, GLDN, GLG1, GMFG, GMPR, GNA13, GNAL, GNB4, GOLPH3, GP2, GPATCH1, GPLD1, GPR139, GPR158, GPR6, GPRC5B, GPRIN2, GRAMD1A, GRB2, GRB7, GRHL2, GRIA4, GRIK1, GRIK2, GRIP2, GRM7, GSDMA, GSDMC, GSG1L, GSTA1, GSTA5, GTF3C1, GUCA1C, H3Y1, HACE1, HACL1, HAS2, HAUS5, HCK, HCN1, HCRTR2, HDAC11, HDGFL1, HEATR6, HELZ, HHATL, HHLA1, HHLA2, HLCS, HLF, HM13, HMGCLL1, HORMAD1, HORMAD2, HOXB1, HOXB4, HOXB9, HPCAL1, HRG, HRH1, HS3ST2, HS3ST4, HSD17B11, HSF2BP, HSF5, HSP90AB1, HTR3D, HTR3E, ICAM2, ICE1, ID4, IDH1, IFNL1, IFNL3, IGF2BP1, IGF2BP2, IGHMBP2, IGLON5, IGSF6, IKZF2, IKZF3, IL10RB, IL15RA, IL17RE, IL1R1, IL1R2, IL1RAP, IL22RA2, IL2RA, IL7, IL7R, IMPG2, INPP4A, INTS2, INTS4, INTS8, IQSEC1, IRAK2, IRX1, IRX2, IRX4, ITCH, ITGA8, ITGA9, ITGAL, ITGAM, ITGB2, ITGB4, ITIH2, ITIH5, ITPKC, ITPR2, JAK2, JARID2, JCAD, JMJD6, KANK1, KARS1, KAT7, KATNIP, KCNB1, KCNG1, KCNJ15, KCNJ18, KCNJ6, KCNK9, KCNMB2, KCNMB3, KCNMB4, KCNQ3, KCTD1, KCTD14, KCTD15, KCTD2, KCTD21, KDM6A, KHDRBS2, KHDRBS3, KIAA0319, KIAA0930, KIAA1217, KIAA1328, KIF13A, KIF19, KIF3B, KIN, KLF10, KLF7, KLHL14, KLHL24, KLHL31, KLHL42, KLHL6, KLHL8, KLK11, KLK13, KLK5, KLRC1, KMT2B, KREMEN1, KRT24, KRTAP20-1, KRTAP20-2, KRTAP5-11, KRTAP8-1, LAMP3, LANCL2, LAPTM4B, LARGE1, LASP1, LCMT1, LDAF1, LDLRAD3, LDLRAD4, LEUTX, LGALS14, LGI4, LGSN, LIFR, LIN28B, LIPC, LIPH, LIPI, LIPT1, LMBRD2, LMLN, LMNTD1, LONRF2, LPCAT1, LPO, LPP, LRATD2, LRP5, LRRC1, LRRC10, LRRC15, LRRC3, LRRC37A3, LRRC69, LRRC75B, LTO1, LYG1, LYZL1, LYZL2, MACF1, MAL2, MALRD1, MAML2, MAP2K6, MAP3K13, MAP3K3, MAP4K4, MAPRE1, MASP1, MASTL, MATN2, MB21D2, MBOAT1, MBTD1, MCCC1, MCF2L2, MED1, MED10, MED13, METTL2A, MFN1, MGAT4A, MILR1, MINDY3, MKRN2OS, MKS1, MKX, MLIP, MLLT10, MMD, MMP13, MMP16, MMP20, MMP3, MMP7, MMP8, MN1, MOCOS, MORC1, MOSMO, MPP7, MRC1, MRC2, MRGPRF, MROH2B, MRPL12, MRPL13, MRPL21, MRPL30, MRPL47, MRPS28, MRPS6, MRS2, MSI2, MTBP, MTDH, MTERF3, MTMR14, MTMR3, MTMR4, MTRES1, MTRR, MTSS1, MUC4, MX1, MX2, MYC, MYEOV, MYH15, MYL11, MYLK2, MYO10, MYO1D, MYO3A, MYO5A, MYO5C, MYOM3, MYRFL, MYRIP, NADK2, NARS2, NBEAL1, NBN, NCALD, NCAM2, NCAPH, NCOA4, NDRG1, NDUFA9, NDUFAB1, NDUFAF6, NDUFB9, NEBL, NECAB1, NEDD4, NET1, NEUROD2, NF1, NF2, NFE2, NFIB, NIM1K, NINL, NIPAL2, NIPBL, NIPSNAP1, NKD2, NLRP13, NLRP4, NLRP5, NMT2, NNT, NOG, NOL10, NOL11, NOL4, NOL4L, NPAS2, NPR3, NR2C2, NRP1, NRP2, NRROS, NSF, NSMCE1, NSMCE2, NSRP1, NSUN6, NT5C1A, NTAQ1, NTF3, NUDT19, NUDT5, NUMA1, NUMBL, NUP153, NUP155, NUP210, NUP50, NUPR1, NXPE3, NXPH3, OC90, ODAD2, OMG, ONECUT1, OPA1, OR4D1, OR5H14, OR5H15, OR5H6, OR5K1, OSGIN2, OSMR, OSTN, OTUD6B, OTUD7B, OTULINL, OXCT1, P3H2, PABPC1, PAK1, PAK2, PAK4, PAMR1, PARD3, PARD3B, PARL, PCBP3, PCTP, PCYT1A, PDCD2L, PDCL3, PDE3A, PDE9A, PDGFA, PDGFD, PDILT, PDP1, PDRG1, PDSS2, PDXK, PDZD2, PECAM1, PEPD, PEX5L, PFKFB3, PFKL, PFKP, PGAP3, PGM2L1, PHF21B, PHKG2, PHYH, PI4KA, PIGU, PIGZ, PIK3C2G, PIK3C3, PIK3CA, PIKFYVE, PINX1, PIP4K2A, PIP4K2B, PIP4P2, PISD, PITPNB, PITPNC1, PITRM1, PKHD1, PKIA, PLAGL2, PLCL2, PLCXD3, PLEKHF1, PLEKHG2, PLEKHG4B, PLEKHM3, PLXDC1, PLXDC2, PMFBP1, PMIS2, POFUT1, POFUT2, POFUT3, POLG2, POLR3E, POP1, POP4, POPDC1, POTEC, PPARG, PPFIA1, PPFIBP1, PPIAP59, PPIL2, PPM1D, PPM1E, PPM1F, PPP1R16B, PPP1R1A, PPP1R1B, PPP1R2, PPP6R3, PPT1, PRDM1, PRDM9, PRELID3A, PREP, PRIM2, PRKAR1A, PRKCA, PRKCB, PRKCQ, PRKG1, PRL, PRLR, PRMT8, PRODH2, PROS1, PROSER2, PRPSAP1, PRR11, PRR14L, PRR5L, PRTFDC1, PRTG, PRUNE1, PSG1, PSG2, PSG3, PSG6, PSG8, PSMD12, PSMD2, PSMD3, PSMD8, PTDSS1, PTER, PTH2R, PTP4A1, PTPN13, PTPN2, PTPN20, PTPRR, PXMP4, PYGO1, QRSL1, QTGAL, RAB11FIP4, RAB3IP, RAD51C, RAD54B, RAF1, RAG2, RAI14, RALGAPB, RALY, RALYL, RANBP3L, RAP1B, RAPGEFL1, RAPH1, RARA, RASGRP4, RBBP6, RBFOX3, RBIS, RBM17, RECQL5, REG1A, REG3A, RERG, RETREG1, REV1, REXO5, RFFL, RGS22, RGS9, RHBDD3, RHBDL3, RHOT1, RHPN2, RICTOR, RIDA, RIIAD1, RIOX2, RIPK2, RIPOR2, RIT2, RLF, RNF114, RNF125, RNF135, RNF138, RNF139, RNF157, RNF19A, RNF213, RNF43, ROCK2, ROPN1L, RORC, RPL15, RPL23, RPL30, RPL39L, RPRD1A, RPS15A, RPS6KB1, RPTOR, RRM2B, RRP1B, RSAD1, RSF1, RSU1, RTN4IP1, RTP1, RTP2, RUNX1, RUNX1T1, RYR1, SACK1A, SACK1B, SACK1D, SAMD14, SAMD4B, SAMSN1, SART1, SBK1, SCAF4, SCG3, SCML4, SCN4A, SCN8A, SCNN1B, SDC2, SDHA, SDK2, SEC14L1, SEC14L4, SEC61A2, SEC63, SEH1L, SELENOP, SEMA5A, SENP2, SENP5, SENP7, SEPHS1, SEPTIN9, SERAC1, SESN1, SETD4, SETD5, SEZ6L2, SF3A1, SFMBT2, SFRP1, SH3BGR, SH3BP5, SHANK2, SHC4, SHISA7, SIGLEC12, SIGLEC6, SIGLEC9, SIM2, SIPA1L3, SIRT2, SKA2, SKAP1, SLC10A6, SLC12A7, SLC1A2, SLC1A3, SLC25A52, SLC26A11, SLC26A7, SLC29A1, SLC38A10, SLC38A12, SLC39A11, SLC39A12, SLC5A11, SLC6A11, SLC6A18, SLC6A19, SLC6A3, SLC6A4, SLC7A9, SLC9A2, SLC9A3, SLC9A8, SLCO1A2, SLCO1B3, SLFN11, SLFN12, SLFN14, SLFN5, SMARCD2, SMARCE1, SMG1, SMIM36, SMPD2, SMUG1, SMURF2, SNAI1, SNRPA, SNTB1, SNX27, SNX31, SNX32, SNX9, SOBP, SOCS7, SOX5, SOX7, SPACA3, SPAG1, SPAG9, SPATA6L, SPECC1, SPEF2, SPMAP1, SPPL2A, SPTBN4, SRD5A1, SRGAP3, SRSF1, SSH2, SST, ST3GAL1, ST6GAL1, ST6GALNAC1, ST6GALNAC2, ST8SIA1, ST8SIA6, STARD3, STK3, STMN2, STMND1, STXBP4, STYK1, SUB1, SUMO2, SUN5, SUPT5H, SVIL, SYCN, SYN2, SYNJ1, SYNRG, SYT10, TAC4, TADA2A, TAF2, TAF3, TAMM41, TANC2, TAOK2, TARS1, TARS2, TAS2R1, TASOR2, TATDN1, TBC1D10B, TBC1D16, TBC1D5, TBCB, TBCD, TBX2, TBX4, TBX6, TCAP, TCP10L, TDRD12, TENM4, TENT4A, TERT, TESMIN, TEX14, TEX2, TFF1, TFF2, TFIP11, TG, THAP8, THPO, THRA, THRB, THUMPD1, TIAM1, TIMM50, TINAG, TIPE3, TLCD3B, TLK2, TM4SF19, TM9SF4, TMC5, TMC7, TMEM131, TMEM132E, TMEM151B, TMEM182, TMEM207, TMEM231, TMEM236, TMEM44, TMEM45A, TMEM50B, TMEM64, TMEM65, TMEM67, TMEM94, TMEM98, TMOD2, TMOD3, TMTC1, TNFRSF11B, TNRC6A, TNRC6B, TNS4, TOM1L1, TOP3B, TP63, TPCN2, TPRG1, TPST2, TPX2, TRAM2, TRAPPC8, TRAPPC9, TRAT1, TRIM37, TRIM44, TRIM47, TRIM65, TRIO, TRIP13, TRIQK, TRPM2, TRPM7, TSEN2, TSEN54, TSGA10, TSHZ3, TSLIG3C, TSPAN8, TSPAN9, TSPEAR, TSPOAP1, TSPYL5, TTBK1, TTC23L, TTC28, TTC33, TTC39B, TTLL9, TTYH2, TUBAL3, TUBB6, TUBD1, TUFM, TULP3, TULP4, UBA2, UBALD2, UBE2E2, UBE2L3, UBFD1, UBR5, UBXN7, UCN3, UGT3A1, UGT3A2, ULK4, UMODL1, UNC13C, UNC13D, UNC45B, UNK, UPF2, UPK3A, UQCRFS1, URI1, USP13, USP25, USP31, USP32, USP35, USP6NL, USP8, UTP18, UTP6, UTS2B, VCF1, VGLL4, VIRMA, VKORC1, VMP1, VOPP1, VPS13B, VPS26C, VPS35L, VPS8, VSTM2B, VWA3B, WAC, WASF1, WASHC5, WDR4, WDR59, WDR62, WDR70, WDR72, WIPF2, WIPI1, WNT7A, WNT9B, XIRP1, XKR7, XPO5, XPO6, XRCC1, XXYLT1, YAP1, YPEL2, YWHAQ, YWHAZ, ZAP70, ZBTB10, ZBTB21, ZBTB47, ZC2HC1A, ZDHHC11, ZDHHC19, ZEB1, ZFAT, ZFHX3, ZFP1, ZFP14, ZFP30, ZFP36, ZFP82, ZFR, ZHX2, ZKSCAN2, ZMAT3, ZMAT4, ZMAT5, ZMPSTE24, ZNF135, ZNF175, ZNF260, ZNF267, ZNF274, ZNF28, ZNF283, ZNF318, ZNF331, ZNF337, ZNF341, ZNF345, ZNF347, ZNF382, ZNF416, ZNF420, ZNF432, ZNF45, ZNF461, ZNF468, ZNF507, ZNF519, ZNF525, ZNF527, ZNF534, ZNF536, ZNF552, ZNF565, ZNF566, ZNF567, ZNF568, ZNF569, ZNF571, ZNF572, ZNF573, ZNF578, ZNF585A, ZNF585B, ZNF606, ZNF607, ZNF610, ZNF628, ZNF677, ZNF704, ZNF706, ZNF74, ZNF765, ZNF776, ZNF790, ZNF792, ZNF793, ZNF81, ZNF814, ZNF816, ZNF816-ZNF321P, ZNF836, ZNF837, ZNF841, ZNF845, ZNRF1, ZNRF3, ZP2, ZPBP2, ZPLD1, ZSCAN1, ZSCAN10, ZSCAN18

Column: 41586_2024_7955_MOESM15_ESM.xlsx-Figure_7a-Nearest_CGC_gene_under_1MB_away
Genes (8): AXIN2, CCND1, CHEK2, ERBB2, FHIT, KRAS, MDM2, NUMA1
